Paper: PMC12626674
Source: Rummagene, which extracts columns of genes from supplementary tables. Genes are given as human symbols even where the study used another organism, and not in the table's order.

Column: kidney360-6-1981.nxml-Table_1-Gene
Genes (7): GAPDH AQP1 SLC34A3 SCNN1A AQP2 ATP1A1 SLC12A1
